Paper: PMC10949598
Gene lists read by software from the paper's tables and supplementary files (Rummagene). Names were converted to human gene symbols, whatever the organism studied; row order is not kept.

Column: 13058_2024_1802_MOESM2_ESM.docx-0-Primer_sequences_5_3
Genes (5): GAPDH, TMEM120B, MYH9, CCN2, CCN1
